Paper: PMC6718829
Source: Rummagene, which extracts columns of genes from supplementary tables. Genes are given as human symbols even where the study used another organism, and not in the table's order.

Column: mmc2.xls-E16-021-AnovaANDExpressionValue-Unnamed_1
Caption: 130 genes were up- and downregulated, respectively, in Ucp2−/− tumors compared to Ucp2+/+ tumors (**Table S2**)  Table S2. Genes Up- and Downregulated in Ucp2−/− Colon Tumors Compared Ucp2+/+ Colon Tumors, Related to Figure 3
Genes (216): GPR31, C1QA, SH3BGRL3, NPTXR, CD96, TRIM6-TRIM34, PLD4, POLQ, SH3KBP1, RHOG, STING1, TRIM67, SERPINA3, CXCL2, FCER1G, SLC11A1, SVEP1, CSF2RB, PAQR3, PPP1R2, OAS2, P2RY6, SLC39A4, MAPK13, POLD3, MAF, KNTC1, MRC1, FHAD1, RGS16, GPX3, CXCL3, RNF5, HAVCR2, FOXC1, CA9, CD68, OTOP3, GATM, NR6A1, KCNK10, IL33, BIN2, SHISA5, ALG3, NOTO, LIF, C1QB, FOXP3, RNF208, FBXO36, ATF3, VPS37C, FAM174B, FBLN1, SH2D1B, CD3G, HBEGF, PLTP, PGM2L1, BSCL2, CCDC61, LIPT2, ALG12, ERRFI1, GAS2, PRPH2, NHLRC1, SLC16A4, P2RY13, HCFC1R1, CMPK2, NDUFV3, PRSS56, HOXA2, IL11, MRPL3, ZNF443, TRIM5, IRF9, TMEM44, FIBP, ITGB5, KCNE3, VSIG1, MMP10, TP53, SCAMP3, C1QC, RBM15, PDE7B, VRTN, MNMIP1, EFCAB11, OGA, BGN, MS4A7, GPR20, SYT8, PLXDC2, SLA, MYD88, NANOS3, BEX4, LEFTY1, G6PD, TYROBP, UGT1A1, TECR, XPNPEP2, GPR161, EXOSC9, EFNA1, DAP, FOSB, CDIPT, PPP1R27, ECM2, DAPP1, NDUFA8, CUTA, ITGAX, BCAN, CYSLTR1, RAB7B, MMP13, SMAGP, AKR1B1, CSF1R, GUCA2B, APOD, ENPP3, MYEF2, PTGS2, BGLAP, FOSL1, MAN2B2, CMKLR1, ISG15, DPAGT1, KCNQ4, G6PC3, IL7, EIF4E, OASL, PGLYRP1, CCL22, PGK1, TOMM20, RAP2B, MICAL2, THEMIS2, LCP2, UBL4A, P2RY2, USP18, TMEM176A, LY96, SNCAIP, FXYD1, NECAP1, IL33R, IFI30, TMEM253, HIGD2A, TCN2, OC90, ATP5F1D, CMTM8, OSMR, RTP4, SH2D5, OR2Z1, PRR16, RBMX2, SELPLG, OR10AD1, IL7R, CYGB, CHKA, LGALS9B, CLCF1, TMEM267, FCGR2A, TGM1, LGALS3BP, TRIM21, GMNN, HIGD1A, MNAT1, TCF21, PLPP3, RPS7, RNF122, OLFML3, OTULINL, SLAMF9, UCP2, CFAP298, BLCAP, SPI1, RNF213, HSBP1, ACTMAP, ZMAT5, TOP2A, ADORA3, CPA4, ARHGAP1, H4C2, DLX4, NAA11, ADGRE1, SLC7A7, TMEM176B, BBS12
